Paper: PMC9533687
Source: Rummagene, which extracts columns of genes from supplementary tables. Genes are given as human symbols even where the study used another organism, and not in the table's order.

Column: MOL2-16-3452-s011.xlsx-Blad1-Unnamed_3
Caption: terms relating to e.g. immune processes being upregulated (Fig. 6A and Fig. S5A,B, Table **S8**)  Table S8. Differentially expressed genes in CMV‐TCR− and CMV‐TCR+ samples in CPC‐GENE  Click here for additional data file
Genes (22): ABLIM3 DLGAP1 DNAJC22 DPP4 ERBB4 ERP27 F5 GGT1 GPR39 GRAMD2A HNF4G KLHDC7A MAP2K6 MNX1 PGC PIP SH3TC2 SIRPB1 SLC5A1 TOX3 TSPAN8 TTR

Column: MOL2-16-3452-s011.xlsx-Blad1-HLA-A_02_01_23_unique_TCRb
Genes (205): ADGRF1 ADRA2A AGRN AGT ALOX15 ANKRD29 ARHGAP45 ARHGDIB ARL4C ATP12A B3GNT6 C1QA C1QB C1QC C1orf53 C3 C3orf80 C4A CALHM6 CAPG CARD6 CASP1 CCDC184 CCL19 CCL24 CCN3 CCRL2 CD180 CD1D CD1E CD209 CD276 CD300A CD52 CD74 CD79A CD79B CD8A CD8B CDH7 CDR2L CELSR3 CHST1 CLDN5 CLEC10A CLEC11A COL2A1 COL8A2 COL9A2 CORO1A CRIP1 CRIP2 CSF2RB CTSC CTSS CXCL1 CXCL6 CXCL8 CXCR4 CYBB DDIT4 DHRS13 DIRAS2 DLX1 DLX2 DLX5 DNASE1L3 DNLZ DOK2 DSG3 EDARADD EFNA3 FAM171B FBXO2 FCGR2B FCRLA FFAR2 FJX1 FKBP10 FOXE1 FOXQ1 FZD8 GDF11 GJB2 GLO1 GMFG GNPTAB GPR132 GPR88 GPRC5A GRM7 GSC H2AC4 H2BC10 H2BC9 H3C12 H3C8 H4C6 HAPLN3 HES1 HES4 HLA-DRB1 HOXD8 IER5L IFI30 IGFBP3 IL32 ING1 INSM1 IRF4 IRF8 IRX3 IRX4 ITGAL ITGB2 ITGB7 JAG1 JAK3 JCHAIN KIF1A KLF13 KLHDC7B LAMA3 LAMB2 LAPTM5 LIMD2 LOC102723407 LRRN4CL LTBP2 MANF MATN3 MDK MGAT3 MMP15 MPEG1 NCF4 NICOL1 NKAIN1 NME3 NOTCH3 NRARP NRIP3 NUPR2 NWD2 OVOL1 PEX10 PHLDA3 PIM1 PKDCC PLAT PLPP2 POU2AF1 PRF1 PRRT3 QPCT QSOX1 RAB39B RASAL3 RASSF10 RGS16 RHOV RUNX3 S100A9 S1PR5 SASH3 SDC1 SEC11C SELPLG SERPINB4 SFN SFRP2 SHH SHISA2 SIGLEC10 SIGLEC8 SIT1 SLAMF8 SLC16A11 SLC22A31 SLC39A6 SNN SOX4 SPN SPOCK2 STAB1 TAC1 TLCD4 TMEM106C TMEM132A TMEM154 TMEM160 TMEM176A TMEM45B TNFAIP2 TNFRSF18 TOR4A TPSB2 TPSD1 TUBB3 TYROBP UBE2E3 UQCC4 VCAM1 VSIG10L2 ZNF467
